Paper: PMC10285209
Gene lists read by software from the paper's tables and supplementary files (Rummagene). Names were converted to human gene symbols, whatever the organism studied; row order is not kept.

Column: DataSheet_1.docx-0-Antigen
Caption: expression of exhaustion markers LAG3, TIM3 and PD-1 were not influenced by CPI ( **Supplementary Figure S1**)  Click here for additional data file
Genes (10): CD27 NCAM1 CD28 CD8A CCR7 CD4 B3GAT1 CD69 ENTPD1 BTLA

Column: DataSheet_1.docx-1-Antigen
Caption: expression of exhaustion markers LAG3, TIM3 and PD-1 were not influenced by CPI ( **Supplementary Figure S1**)  Click here for additional data file
Genes (5): CD8A LAMP1 NCAM1 TNF CD4

Column: DataSheet_1.docx-3-Antigen
Caption: expression of exhaustion markers LAG3, TIM3 and PD-1 were not influenced by CPI ( **Supplementary Figure S1**)  Click here for additional data file
Genes (6): CD8A CD19 ENTPD1 CD4 CD40 CD14
